Paper: PMC9532761
Source: Rummagene, which extracts columns of genes from supplementary tables. Genes are given as human symbols even where the study used another organism, and not in the table's order.

Column: fgene-13-1013192.nxml--Gene
Caption: The remaining 99 SNPs were included to establish the genetic IVs for vitamin D (**Table 1**)  Vitamin D SNPs used to construct the instrument variableHIVEP3ATG4CMORN1CGNC1orf94GALNT2ADAMTSL4MAST2LOC105378768AXDND1CELSR2BNIPLZNF512DNAH1NLGN1CADM2KALRNKLHL18SLC12A8ADAMTS3GRSF1EMCNSLC4A4HTN1RASSF6SPP1LINC00461LOC102467225HTR4TTKPRKAR2BAP1S1OXR1EEF1DTEX15PTBP3ABCA1MAPKAP1PNLIPRP2NRG3INSCSHANK2EHBP1L1INS-IGF2SIK3GDPD5C11orf30FOLR3CPNE8ATXN2NTN4KIF5ALINC00378LINC00639TDRD9PEAK1ADAM10BLMGSPT1LINC01572HMOX2|BCL7CUSP10TCF25IL34PRKCAKANK2CNOT3KLK10A1BGMAU2BCAS1SFI1|
Genes (65): A1BG, ABCA1, ADAM10, ADAMTS3, ADAMTSL4, AP1S1, ATG4C, ATXN2, AXDND1, BCAS1, BCL7C, BLM, BNIPL, C1orf94, CADM2, CELSR2, CGN, CNOT3, CPNE8, DNAH1, EEF1D, EHBP1L1, EMCN, EMSY, FOLR3, GALNT2, GDPD5, GRSF1, GSPT1, HIVEP3, HTN1, HTR4, IL34, INS-IGF2, INSC, KALRN, KANK2, KIF5A, KLHL18, KLK10, MAPKAP1, MAST2, MAU2, MORN1, NLGN1, NRG3, NTN4, OXR1, PEAK1, PNLIPRP2, PRKAR2B, PRKCA, PTBP3, RASSF6, SHANK2, SIK3, SLC12A8, SLC4A4, SPP1, TCF25, TDRD9, TEX15, TTK, USP10, ZNF512
